Paper: PMC3738145
Source: Rummagene, which extracts columns of genes from supplementary tables. Genes are given as human symbols even where the study used another organism, and not in the table's order.

Column: bjc2013393x1.doc-0-Gene
Caption: Click here for additional data file
Genes (37): AK5, APC, APC2, CADM1, CALD1, CDH1, CDH13, CXCL12, CXCL14, DAB2, DAPK1, DUOX1, FHIT, FOXA2, GATA4, GATA5, HOXA9, IGFBP3, JPH3, KIF1A, LAMC2, MGMT, MLH1, PAK3, PCDH10, PCDH20, PGR, RARB, RASSF1, RASSF2, RASSF5, SFRP1, SLC6A20, SOCS1, SOCS3, SULF2, TCF21
